Paper: PMC2553773
Source: Rummagene, which extracts columns of genes from supplementary tables. Genes are given as human symbols even where the study used another organism, and not in the table's order.

Column: 1756-0381-1-4.nxml--Transcription_Factors
Caption: non-parametric Mann-Whitney rank sum test, as used by the MotifADE method shown in Table **5**  Significant transcriptional factors identified by the two-tailed non-parametricE2F1MYC/MAXFOXM1MYOGENINHNF4ALPHAGATA4SRFE2FNFYNMYCMEF2GREGLIE12EVI1
Genes (8): E2F1 GLI1 MECOM MYCN GATA4 SRF ELSPBP1 FOXM1
